Paper: PMC6275525
Gene lists read by software from the paper's tables and supplementary files (Rummagene). Names were converted to human gene symbols, whatever the organism studied; row order is not kept.

Column: pnas.201719169.nxml--Human_ortholog
Caption: The most highly ISC/EB-enriched TFs (based on fold-difference in average methylation) are shown in **Table 1**  Stem/progenitor-expressed TFsSOX21SNAI2ZFHX3ARNTLFSBPZNF639FOXN1ASCL2SOX8/9
Genes (8): ASCL2, BMAL1, FOXN1, FSBP, SNAI2, SOX21, ZFHX3, ZNF639
